Gene lists read by software from the paper's tables and supplementary files (Rummagene). Names were converted to human gene symbols, whatever the organism studied; row order is not kept.

Genes (91): ABCA1, ABCA12, AEN, ANKRA2, APOBEC3H, ARHGAP30, ASCC3, ASS1, ASTN2, BAK1, BAX, BCL2, BCL2L2, BNIP3L, BTG2, CARM1, CASP1, CASP6, CAV1, CCNB1, CCNG1, CCNK, CD82, CPE, CSE1L, CX3CL1, CYFIP2, DCP1B, DDB2, DDIT4, DKK1, DRAM1, DROSHA, E2F2, E2F3, EDN2, FBXW7, FOXA1, GDF15, HDAC2, IGFBP3, IKBIP, ITGA3, JMY, KCNN4, KDM4B, LAMA3, LAPTM5, MLH1, NDRG1, NINJ1, NLRC4, NTF3, NTPCR, NTRK2, ORAI3, PCBP4, PCNA, PHLDA3, PKP1, PLXNB3, POU4F1, PRDM1, PRKAB1, PRKX, PRMT1, PROM2, PTEN, PTP4A1, PTPRE, PYCARD, RB1, RHOD, RPS27L, SAC3D1, SESN1, SH2D1A, SMARCA4, SULF2, SUSD6, SYTL1, TAP1, TCP11L1, TNFRSF10B, TP53, TRRAP, TSKU, XPC, ZMAT3, ZNF219, ZNF385A
Column: MOL2-14-1640-s003.xlsx-Sheet1-Hugo_Symbol
Caption: of 62 probes used for each of the final 100 subclassifiers is in Appendix **S3**  Appendix S3. List of probes used for each of the final 100 subclassifiers  Click here for additional data file

Paper: PMC7400784
